Source: Rummagene, which extracts columns of genes from supplementary tables. Genes are given as human symbols even where the study used another organism, and not in the table's order.

Genes (34): PTGER4, NUMB, CFD, ZYX, IRS1, HARS2, OVGP1, HNRNPA1, GNB3, SNRPB, ENO1, NEO1, ACVR1B, CTSC, POLR2J, ARHGAP45, SPTAN1, MYH9, PDE4B, CD33, DARS1, ERF, PKM, VIP, PCDHGC3, ESR1, KRT31, GYPB, MUC2, YWHAZ, FCGR1A, GPR12, FABP3, JAK3
Column: 12859_2018_Article_2231.nxml--Gene_acronym
Caption: genes are shown in Table 4 and the gene legend is shown in Table **5**  Gene legendIRS1OVGP1PKM2ARHGAP45SPTAN1PCDHGC3CD33ZYXMUC2JAK3ERFHARS2GNB3ESR1CTSCBP1CRKRT31GYPBFABP3ACVR1BPOLR2JPDE4BPTGER4GPR12YWHAZFCGR1ANEO1SNRPBMYH9HNRNPA1VIPDARSCFDENO1NUMB

Paper: PMC6020231
